Paper: PMC10347751
Source: Rummagene, which extracts columns of genes from supplementary tables. Genes are given as human symbols even where the study used another organism, and not in the table's order.

Column: 12935_2023_2980_MOESM1_ESM.docx-1-Antigens
Caption: Jiangsu province hospital (2020-SR-457). The clinical characteristics of patients were shown in Supplementary Table **1**  Supplementary Material 1
Genes (7): CD163, TSG101, CD68, GAPDH, CD274, PTEN, PIAS3
